Gene lists read by software from the paper's tables and supplementary files (Rummagene). Names were converted to human gene symbols, whatever the organism studied; row order is not kept.

Genes (79): H1-2, PON1, SERPIND1, COL18A1, ANPEP, C8G, C1S, H1-0, PF4, SRCAP, PAFAH1B1, RNASEH2B, NIPSNAP3B, SNCA, SPPL2B, RPL37, MRPL22, CNDP1, PRG4, NEMP1, C6, CCDC71, AK3, RGN, APOC1, PSMB5, WWC3, FABP4, APOE, LYRM2, AAMDC, C4BPA, CD36, KRT9, KRT5, PPA2, RPL35, L1CAM, PLAT, CRYBA2, S1PR2, CHORDC1, CPQ, COL28A1, SURF6, FZD1, H1-4, PROS1, HAUS1, HEBP1, CHCHD6, FGA, DIABLO, PCYOX1, FGG, C1QTNF2, SAA2-SAA4, GPNMB, PLIN1, TMEM106B, RAB35, VWF, CADM4, ZC3HC1, RPL29, HP, GYPC, FGB, KLKB1, UQCRQ, ITPR1, UBAC1, PPBP, SLC2A1, NQO2, RPL13, H4C15, ITGA2B, EMCN
Column: 41598_2025_18335_MOESM1_ESM.docx-0-Upregulated_Proteins_4

Genes (175): PPP1R8, GET3, DCTPP1, RRP1B, DPYD, TUBB6, RFX5, NOC3L, RO60, PRPF40A, NOP56, MAOB, DAZAP1, EIF3L, EEA1, THEM6, SSU72, RDH11, CAPG, PLS3, CHERP, MRPL37, ATAD1, EIF3E, PYCARD, SMC1A, DPH6, FTL, LARP1, PUM3, SHMT2, UACA, LACTB2, API5, CREB1, NOC2L, GTPBP1, PARN, YME1L1, TPRG1L, DIMT1, TRMT11, HNRNPR, ALDH4A1, HNRNPUL1, ADSS2, GAMT, SERPINB9, CCT5, FUBP3, RPL38, LPGAT1, DCAF7, TECR, DCP1A, SP100, STING1, LARP4B, DDX42, DCPS, KRT5, NAMPT, C19orf53, CPNE2, MAP2K1, PRMT3, PLAC9, SNRNP27, RBBP4, RTCB, PPP2R5A, SRRT, CBX5, MKRN2, CNOT1, RBBP7, ZNF207, PSPC1, TBC1D1, NSUN2, EIF2A, CAPRIN1, ARID4A, DRG1, ASL, NMRAL1, DCPH1, LCP1, GIGYF2, WRNIP1, POSTN, ZPR1, KPNA6, NELFCD, GIPC1, PSME1, WASL, PCIF1, UBQLN4, FSTL1, IMPDH2, CDK4, PPAT, GNL3, PPP2R5E, XRCC6, PPP1R21, SHMT1, NXF1, XIAP, GRIPAP1, EEF1G, SERPINB8, GBE1, EIF4A1, ABCE1, GSDMD, UQCRC1, FAM133A, AGPS, CTSL, NONO, KRT7, SLC9A1, ARHGAP1, HSPA1A, PRPF39, YTHDF2, KTN1, NEK9, OSTF1, STAT1, DDX39A, PFKFB2, LRRC47, ALG2, MAPKAPK2, CTTNBP2NL, LPCAT2, PPP2R5D, DYRK1A, HPF1, ENKD1, DHRS1, SURF4, ACADM, PABPC1, MIS12, C11orf58, HAT1, KPNA3, LETM1, GPI, STAT3, MGMT, PMM1, ATG5, MOB3A, EIF3F, GLYR1, LYN, ORM2, SELENOM, DDX5, ACO2, BYSL, AKAP8, ATIC, ATF2, RBM39, TOP2B, ARAF, ERC1, GSPT2, ANP32A
Column: 41598_2025_18335_MOESM2_ESM.docx-0-Downregulated_Proteins_4

Paper: PMC12500959
